Source: Rummagene, which extracts columns of genes from supplementary tables. Genes are given as human symbols even where the study used another organism, and not in the table's order.

Genes (16): RUSC1, NUDT11, SLC6A3, CNTNAP1, DDC, RALYL, SYNGR3, ANKRD34C, NELL2, BASP1, STMN2, MAST2, FBXW4, PIP5K1C, SYN1, FGF13
Column: 41467_2019_13144_MOESM8_ESM.xlsx-Sheet1-Unnamed_2
Caption: network topological structures of the top module, the neuron-specific M4 that was comprised of 94**7**  Dataset 7

Genes (124): BAP1, CA8, PHF7, AHR, PDLIM2, NISCH, ITGA8, BMP4, MAPT, CYP1A2, MX2, BCKDK, OGFOD2, CNNM2, HTR2A, SEMA5A, HSD17B1, NUCKS1, MANEA, PKP2, TBL2, ZFP64, HLA-DRA, PBX1, TSHZ2, SYT11, HIP1R, PKD2, SPPL2B, ADAMTS9, STAB1, LMNB1, MRPS30, VPS13C, SYT17, ITIH4, DDRGK1, TIAL1, TMEM59, SREBF1, PLEKHM1, BAG3, IL1R2, ITPKB, OCA2, ZNF277, QSER1, CD38, SNCA, FAM171A1, COQ7, SH3GL2, CYP1A1, USP25, WWOX, PPFIBP1, PDE10A, CCNT2, PRRG4, RAI1, CYP17A1, TCIM, RIT2, BARX1, GALC, NUP42, COL5A2, LRRC37A3, SCN3A, POR, STK39, ANK2, COL13A1, GCH1, BIN3, DCUN1D1, TPM1, MLXIPL, CCDC82, GPNMB, PRDM2, SCARB2, UNC13B, SATB1, ZNF184, COL3A1, MCCC1, GAK, FNDC3B, PAQR3, COL18A1, FER, ALAS1, LAMP3, CTSB, ZNF646, DGKQ, INPP5F, ANXA1, ABCG2, ADAMTS20, FGF20, AAK1, FNDC4, SMARCA2, LHFPL2, NCKIPSD, GCKR, DLG2, MMRN1, CYP1B1, KLHL7, CRHR1, ATF6, DSG3, TRPS1, SORBS3, LSM7, HLA-DQA1, ITIH3, BDNF, TOX3, BST1, CTNND1
Column: 41467_2019_13144_MOESM9_ESM.xlsx-Sheet1-Unnamed_2
Caption: top pathway enriched in its two-layer network neighborhood as the putative annotation (Supplementary Data **8**)  Dataset 8

Paper: PMC6868244 (part 3 of 3)
